Paper: PMC4364390
Source: Rummagene, which extracts columns of genes from supplementary tables. Genes are given as human symbols even where the study used another organism, and not in the table's order.

Column: v1.xml-Table_2-Gene
Genes (87): WIF1, HRAS, HOXA5, CALCA, GPC3, CEBPD, NR4A2, KLK10, CDKN2A, MYOD1, TYMS, PTGS2, PGR, AK5, PCDH10, FOXA2, DLC1, ROBO1, EPB41L3, CDH1, SOCS1, PAX5, CADM1, PYCARD, RAD9A, CASP8, PRDM2, PLAGL1, FHIT, CCND2, TIMP3, CDCP1, GSTP1, CDKN1C, RBP1, AMN, SLIT2, PTEN, ID4, WRN, SIM1, HOXD11, DCC, BRCA1, TPM1, CLCA2, RUNX3, CST6, DAB2, MLH1, SDS, SCGB3A1, THBS1, TERT, LAMC2, DAPK1, BCL2, TSC2, SFRP1, RARRES1, LAMB3, SYK, CDH13, ESR2, IGFBP3, ABCB1, SERPINB5, LAMA3, GREM1, TMEFF2, SLC6A20, MGMT, APC, NKD2, RASSF1, TSC1, DSC3, TWIST1, HS3ST2, KLK6, CYP1B1, TSPAN2, TNFRSF25, HSD17B4, TFF1, ESR1, SULT1A1

Column: v1.xml-Table_3-Gene
Genes (44): TIMP3, CCND2, PAX6, CAV1, SLC2A4, CASP8, RUNX3, RBL1, ESR1, GATA3, GPX3, APC, SIM2, RB1, PTGS2, DKK3, GSTP1, CDKN1A, MDFIC, VAMP7, RPRM, MYOD1, CD44, ESR2, SFN, PYCARD, FHIT, CD14, LAMA3, GSTM1, BCL2, CDKN1B, DAPK1, CHD1, EDNRB, RASSF1, SFRP1, RARRES1, AR, ATF2, CIITA, WT1, CDKN2A, MGMT
